Paper: PMC9234625
Gene lists read by software from the paper's tables and supplementary files (Rummagene). Names were converted to human gene symbols, whatever the organism studied; row order is not kept.

Column: HEP4-6-1516-s001.docx-1-Nominated_genes
Caption: health care system that covers most of the UK population. As outlined in Figure **S1**  Supplementary Material  Click here for additional data file
Genes (51): ABCB11 ABCB4 ABO AKNA ANPEP APOH APOL3 CASP8 CCDC18 CD276 CHEK2 CPS1 CRIM1 DNAJC22 EFHD1 EPHA2 ERLIN1 FADS2 FLT1 FTO GPAM GPT HKDC1 HSD17B13 IL1RN ITCH KAT7 KLF10 MAFB MERTK MLXIP MTARC1 MTTP NYNRIN P2RX7 PANX1 PCCB PNPLA3 PPARG PPP1R3B RORA S1PR2 SERPINA1 SHROOM3 SLC2A2 SLC30A10 TM4SF1 TM6SF2 TRIM5 TRPS1 UHRF2
